Paper: PMC8049869
Gene lists read by software from the paper's tables and supplementary files (Rummagene). Names were converted to human gene symbols, whatever the organism studied; row order is not kept.

Column: 41388_2021_1719_MOESM13_ESM.xlsx-adj_PValue_0_05-Table_S6_List_of_differential_expression_genes_between_high_and_low-NRG1_CAFs
Caption: vs low-NRG1 CAFs (adj P value < 0.05 and absolute logFC > 0.5) (Table **S6**)  Table S6
Genes (228): ABCA6 ABCA7 ABCA8 ABCA9 ABLIM1 ABRACL ACADL ADAMTS1 ADAMTS13 ADAMTS15 ADD3 ADGRD1 ADGRE2 AK5 AKAP9 ALPL AP1G2 APCDD1L APOLD1 ARHGAP22 ARHGAP44 ATF3 BCL3 BRWD1 CACNB4 CACNG8 CAMK4 CCDC81 CCND2 CD34 CD82 CGNL1 CHN1 CLIP2 CLN6 COBLL1 COL10A1 COL4A5 COL6A3 COL7A1 CORO7 CRLF1 CYGB CYP11A1 CYP3A5 DCLK1 DDX39A DEPP1 DGKA DSEL EDARADD EDEM1 EFNB2 EHD4 ELAPOR2 ELN ENPP1 EPHB1 EPS8L1 ERBB3 ETS1 F2R FAM169A FAM180A FAM90A1 FANK1 FBXW10B FGL2 FLVCR1 FOXS1 FZD4 G0S2 GALNT6 GAS6 GASK1A GBP5 GCC2 GPR3 GPR68 GPRC5A GPX3 GRIN2A GRIP2 HAPLN3 HAS2 HENMT1 HES1 HIF1A HIVEP3 HSPB6 HTR1B IGDCC4 IGF2 IGSF9 IL16 IL18 IL33R INKA2 INMT IQGAP2 IRX2 ITGB2 JAG1 JAK3 JMJD6 KAZALD1 KCNJ6 KCNS3 KIAA1671 KLHL13 KRT18 KRT8 KSR2 LFNG LMO3 LRRC71 LYVE1 MALL MARCHF2 MBNL2 MEDAG MEX3B MFSD2A MGAT5B MISP MTSS2 MUC1 MYADM MYBL1 MYH11 MYH15 NEB NETO2 NFIA NKAPL NPR1 NREP NRG1 NRN1 OCLN PALM PANX1 PCDH1 PCDHAC1 PCOLCE PCOLCE2 PDCD1LG2 PDGFC PEAR1 PENK PGM5 PHACTR1 PIP5KL1 PJVK PLAT PLCB1 PLCB4 PLCL1 PLEKHG4B PNPLA3 POPDC1 PPP1R14A PRCD PRDX6 PRG4 PROSER2 PRPH2 PSG1 PTGDR PTGES PTGIS PTPRE PTPRH RBM14 S1PR1 SAMD12 SEMA3C SESN3 SGCG SH2D5 SH3BGR SHISA9 SHISAL1 SHROOM2 SIRPB1 SLC22A23 SLC2A12 SLC35D1 SLC38A5 SMCO3 SMIM14 SPX SRPX2 SULT1A1 SYN1 SYT14 TFAP2A TG THBD TLE4 TMC3 TMEM158 TMEM62 TMTC4 TNFSF4 TOX2 TRABD2B TRH TRIM14 TRIM7 TSPAN18 TSPAN8 TTC9 TUBA1A TYRO3 USP53 WNT2 WNT2B WNT5A WNT7B WT1 ZBTB42 ZFC3H1 ZFP42 ZG16B ZNF423 ZNF441 ZNF704

Column: 41388_2021_1719_MOESM13_ESM.xlsx-Upregulated_High-Table_S6_List_of_differential_expression_genes_between_high_and_low-NRG1_CAFs
Caption: vs low-NRG1 CAFs (adj P value < 0.05 and absolute logFC > 0.5) (Table **S6**)  Table S6
Genes (95): ABRACL ADGRE2 AK5 APCDD1L ARHGAP22 CAMK4 CD82 CGNL1 CHN1 CLIP2 CLN6 COL10A1 COL6A3 COL7A1 CORO7 DDX39A DSEL EDARADD EDEM1 EFNB2 EHD4 ENPP1 EPHB1 EPS8L1 ETS1 FAM169A FAM180A FBXW10B FLVCR1 GALNT6 GAS6 GBP5 GPR3 GPR68 GRIN2A HAS2 HIVEP3 HTR1B IGDCC4 IL16 IRX2 ITGB2 JMJD6 KCNJ6 KCNS3 KSR2 LFNG MFSD2A MGAT5B MTSS2 MYADM MYBL1 NETO2 NRG1 NRN1 PANX1 PCOLCE PDCD1LG2 PDGFC PHACTR1 PLCB4 PLEKHG4B PNPLA3 POPDC1 PRDX6 PSG1 PTPRE RBM14 S1PR1 SH2D5 SHISA9 SHISAL1 SHROOM2 SIRPB1 SLC35D1 SLC38A5 SRPX2 SYT14 TFAP2A TG TLE4 TMEM158 TMEM62 TMTC4 TNFSF4 TOX2 TRIM14 TRIM7 TSPAN18 TUBA1A TYRO3 WNT5A WNT7B WT1 ZBTB42

Column: 41388_2021_1719_MOESM13_ESM.xlsx-Upregulated_Low-Table_S6_List_of_differential_expression_genes_between_high_and_low-NRG1_CAFs
Caption: vs low-NRG1 CAFs (adj P value < 0.05 and absolute logFC > 0.5) (Table **S6**)  Table S6
Genes (133): ABCA6 ABCA7 ABCA8 ABCA9 ABLIM1 ACADL ADAMTS1 ADAMTS13 ADAMTS15 ADD3 ADGRD1 AKAP9 ALPL AP1G2 APOLD1 ARHGAP44 ATF3 BCL3 BRWD1 CACNB4 CACNG8 CCDC81 CCND2 CD34 COBLL1 COL4A5 CRLF1 CYGB CYP11A1 CYP3A5 DCLK1 DEPP1 DGKA ELAPOR2 ELN ERBB3 F2R FAM90A1 FANK1 FGL2 FOXS1 FZD4 G0S2 GASK1A GCC2 GPRC5A GPX3 GRIP2 HAPLN3 HENMT1 HES1 HIF1A HSPB6 IGF2 IGSF9 IL18 IL33R INKA2 INMT IQGAP2 JAG1 JAK3 KAZALD1 KIAA1671 KLHL13 KRT18 KRT8 LMO3 LRRC71 LYVE1 MALL MARCHF2 MBNL2 MEDAG MEX3B MISP MUC1 MYH11 MYH15 NEB NFIA NKAPL NPR1 NREP OCLN PALM PCDH1 PCDHAC1 PCOLCE2 PEAR1 PENK PGM5 PIP5KL1 PJVK PLAT PLCB1 PLCL1 PPP1R14A PRCD PRG4 PROSER2 PRPH2 PTGDR PTGES PTGIS PTPRH SAMD12 SEMA3C SESN3 SGCG SH3BGR SLC22A23 SLC2A12 SMCO3 SMIM14 SPX SULT1A1 SYN1 THBD TMC3 TRABD2B TRH TSPAN8 TTC9 USP53 WNT2 WNT2B ZFC3H1 ZFP42 ZG16B ZNF423 ZNF441 ZNF704

Column: 41388_2021_1719_MOESM9_ESM.xlsx-Table_S2-Unnamed_0; 41388_2021_1719_MOESM9_ESM.xlsx-Table_S2-Table_S2_RNA_seq_expression_CAFs_vs_cancer_cells
Caption: common CAF activation markers such as αSMA, fibronectin (FN1) and FAP (Fig. 2A–C and **S2**)  Table S2
Genes (63): ACTA2 ADAM17 AKT1 AKT2 AKT3 APH1A APH1B C5AR2 CCL2 CD36 CDH11 CDH2 COL11A1 COL12A1 COL1A1 COL1A2 COL3A1 COL4A1 COL5A2 COL5A3 CXCL12 CXCL9 DCN EGFR EPHB1 ERBB2 ERBB3 ERBB4 FAP FGF19 FN1 GAPDH GAS6 GDF15 HAS2 HGF IL6 ITGB2 JUN LIF MAPK1 MAPK3 MME MMP11 MMP14 MMP2 NCSTN NRG1 NRG2 NRG3 NRG4 PDGFC PDGFRA PDGFRB PSEN1 PSENEN PTK2 S100A4 TGFB1 TNF VEGFA VIM WNT5A

Column: 41388_2021_1719_MOESM14_ESM.xlsx-Table_S7-Table_S7_Correlation_matrix_of_NRG1-associated_genes; 41388_2021_1719_MOESM14_ESM.xlsx-NRG1_correlated_genes-GENE
Caption: with a log2FC > 2 in high- vs low-NRG1 CAFs (Fig. S5A and Table **S7**)  Table S7
Genes (502): A4GALT AADAC ABCA8 ABCA9 ABCC9 ABI3BP ABLIM1 ABLIM3 ACAN ACKR3 ACTA2 ACVRL1 ADAM33 ADAMTS1 ADAMTS15 ADAMTS5 ADAMTS7 ADGRD1 ADGRF5 ADGRL4 ADH1B AK5 AKAP12 AKR1B1 AKR1B10 ALCAM AMDHD2 ANK3 ANKRD1 ANOS1 ANPEP ANXA3 APCDD1L APOL1 APOL3 AR ARHGAP26 ARHGEF28 ARMC9 ASPA ATF5 B3GALT2 BCHE BST2 C1QTNF3 C3 CACNA1A CACNA1H CACNB4 CADM1 CAV1 CCN2 CCN5 CCND2 CCNE2 CD200 CD36 CD9 CDC6 CDCP1 CDH2 CDH6 CDKN2B CELF2 CELSR1 CFH CFHR1 CGNL1 CHN1 CHN2 CHRM2 CKB CLEC3B CLGN CLSPN CLU CMKLR1 COL10A1 COL11A1 COL13A1 COL14A1 COL3A1 COL4A1 COL4A2 COL5A3 COMP CPA4 CPXM2 CRABP2 CRISPLD1 CRLF1 CSPG4 CSRP2 CTHRC1 CTSH CTSK CXCL12 CYGB CYP1B1 CYP3A7 DAB1 DAPK1 DCHS1 DCLK1 DENND2A DEPP1 DHRS3 DIRAS2 DKK2 DMD DMKN DPYSL4 DRAM1 DSC3 DSEL DSG2 DSP DTL EBF1 EBF2 EBF3 EDIL3 EFEMP1 ELN EMB EMILIN2 EML1 ENC1 ENG ENPP1 ENPP2 EPB41L3 EPHA4 EPHB1 EPHB2 ERBB3 ERCC6 ESM1 ESPNL F2R F3 FADS1 FAIM2 FAM107B FAM111B FAM180A FAM20A FASN FBLN1 FBLN2 FBN2 FBXO2 FGF1 FGF10 FGF5 FGF9 FGL2 FHL1 FLT1 FMOD FNDC1 FOS FOXC2 FOXF1 FRAS1 FTH1 FZD4 GALNT12 GALNT13 GALNT15 GALNT16 GALNT3 GAS6 GAS7 GBP3 GNPDA1 GPAT2 GPNMB GPR37 GPRC5A GPRC5B GPX3 GREM1 GREM2 GRIA1 GRK5 GSTM1 GYPE HAPLN1 HAS1 HAS2 HECW2 HEPH HFE HLA-B HMOX1 HS1BP3 HSD17B14 HSPB6 HSPB7 HTR2A HTRA3 ICAM1 ID1 ID2 ID3 IGFBP7 IL18R1 IL20RB IL33 IL33R IL7R INKA2 INMT IRAG1 IRS2 IRX3 ITGA2 ITGA8 ITGB2 JAG1 KBTBD8 KCNJ2 KCNQ5 KCNS3 KCTD12 KIAA1671 KIAA1755 KIF26B KIT KLF4 KLHDC7B KLHL13 KRT14 KRT16 KRT18 KRT34 LACC1 LAMA2 LAMC2 LBH LINGO2 LIPG LOXL1 LOXL3 LOXL4 LPCAT4 LPIN1 LRATD2 LRRC15 LRRC17 LRRC2 LRRC32 LRRN4CL LSAMP LSS LTBP1 LYPD6B MAFB MAOA MAP3K7CL MASP1 MCF2L MCTP2 MEDAG MEOX2 MFAP3L MFAP4 MGAM MGLL MGP MGST1 MICAL2 MKX MLPH MME MMP1 MMP3 MMP9 MOXD1 MTUS1 MX1 MXRA5 MYBL1 MYH10 MYH2 NCAM1 NCKAP5 NEFL NEFM NEK7 NES NFASC NHERF2 NID2 NMNAT2 NOTCH3 NPR3 NR1D1 NR2F1 NR3C2 NRG1 NRP2 NRXN2 NTM NTN4 OAS2 OAS3 OLFML1 OLFML2A OPCML OSR2 P3H2 P4HA3 PADI2 PALM PAQR4 PARD6G PARM1 PAX3 PCDH1 PCDH10 PCDH7 PCGF5 PCOLCE2 PCYT1B PDE1A PDE5A PDGFC PDGFRL PEAR1 PGM5 PI16 PIEZO2 PKIA PKP2 PLA2G4A PLAT PLCB1 PLCB4 PLCL1 PLD5 PLEKHG4 PLPP2 PLPP4 PLPPR4 PLXDC2 PLXNA2 PNMA2 PODNL1 PODXL PORCN PPL PPME1 PPP1R14A PRELP PREX1 PRG4 PRSS23 PRUNE2 PSG4 PTCHD4 PTGDS PTGER3 PTGIS PTGS1 PTGS2 PTN PTPRD PTPRE PTX3 QPRT RARRES1 RASGRF2 RBP1 RDH10 RELN RGS2 RGS4 RHOJ RIPOR2 RPSA2 RRM2 RSPO3 RUNX3 S100A4 S1PR3 SAA1 SAMD11 SBSPON SCD SCN2A SCUBE3 SDC1 SECTM1 SELENBP1 SELENOP SEMA3D SEMA4B SERPINB2 SERPINB7 SERPING1 SERTAD4 SESN3 SEZ6L2 SFRP1 SFRP2 SFRP4 SGIP1 SH2D4A SH3RF2 SHISAL1 SHMT1 SIM1 SIX2 SLC12A6 SLC17A9 SLC24A3 SLC29A1 SLC6A6 SLC7A8 SLIT3 SMO SMURF2 SNED1 SNTB1 SOD2 SORBS2 SORCS2 SOX4 SPOCK1 SPON1 SPP1 SQSTM1 SRGN SSTR1 ST3GAL5 ST6GALNAC5 STC1 STK32B SULT1A1 SUSD2 SV2A SVEP1 SYT1 SYT15 TBC1D8 TBX15 TCF19 TCF7 TEK TENM2 TENM3 TENT5C TFAP2C TFPI2 TGFB2 TGFBR3 TGM2 THBS3 THNSL2 THSD4 TIMP3 TINAGL1 TLR4 TM4SF1 TMEM132A TMEM158 TMEM178B TNC TNFAIP3 TNFAIP6 TNFSF4 TNFSF9 TNS3 TNXB TOR4A TRIM14 TRMT9B TRPC4 TSPAN13 TSTD1 UACA ULBP1 ULBP2 UNC13A USP53 VAT1L VEPH1 VIT WASHC2A WNT2 WNT2B WNT5A XRRA1 ZFP36 ZFP36L2 ZMAT4 ZNF367 ZNF423 ZNF704 ZSCAN31

Column: 41388_2021_1719_MOESM14_ESM.xlsx-Pearson_0_6-Table_S7_Correlation_matrix_of_NRG1-associated_genes
Caption: with a log2FC > 2 in high- vs low-NRG1 CAFs (Fig. S5A and Table **S7**)  Table S7
Genes (501): A4GALT AADAC ABCA8 ABCA9 ABCC9 ABI3BP ABLIM1 ABLIM3 ACAN ACKR3 ACTA2 ACVRL1 ADAM33 ADAMTS1 ADAMTS15 ADAMTS5 ADAMTS7 ADGRD1 ADGRF5 ADGRL4 ADH1B AK5 AKAP12 AKR1B1 AKR1B10 ALCAM AMDHD2 ANK3 ANKRD1 ANOS1 ANPEP ANXA3 APCDD1L APOL1 APOL3 AR ARHGAP26 ARHGEF28 ARMC9 ASPA ATF5 B3GALT2 BCHE BST2 C1QTNF3 C3 CACNA1A CACNA1H CACNB4 CADM1 CAV1 CCN2 CCN5 CCND2 CCNE2 CD200 CD36 CD9 CDC6 CDCP1 CDH2 CDH6 CDKN2B CELF2 CELSR1 CFH CFHR1 CGNL1 CHN1 CHN2 CHRM2 CKB CLEC3B CLGN CLSPN CLU CMKLR1 COL10A1 COL11A1 COL13A1 COL14A1 COL3A1 COL4A1 COL4A2 COL5A3 COMP CPA4 CPXM2 CRABP2 CRISPLD1 CRLF1 CSPG4 CSRP2 CTHRC1 CTSH CTSK CXCL12 CYGB CYP1B1 CYP3A7 DAB1 DAPK1 DCHS1 DCLK1 DENND2A DEPP1 DHRS3 DIRAS2 DKK2 DMD DMKN DPYSL4 DRAM1 DSC3 DSEL DSG2 DSP DTL EBF1 EBF2 EBF3 EDIL3 EFEMP1 ELN EMB EMILIN2 EML1 ENC1 ENG ENPP1 ENPP2 EPB41L3 EPHA4 EPHB1 EPHB2 ERBB3 ERCC6 ESM1 ESPNL F2R F3 FADS1 FAIM2 FAM107B FAM111B FAM180A FAM20A FASN FBLN1 FBLN2 FBN2 FBXO2 FGF1 FGF10 FGF5 FGF9 FGL2 FHL1 FLT1 FMOD FNDC1 FOS FOXC2 FOXF1 FRAS1 FTH1 FZD4 GALNT12 GALNT13 GALNT15 GALNT16 GALNT3 GAS6 GAS7 GBP3 GNPDA1 GPAT2 GPNMB GPR37 GPRC5A GPRC5B GPX3 GREM1 GREM2 GRIA1 GRK5 GSTM1 GYPE HAPLN1 HAS1 HAS2 HECW2 HEPH HFE HLA-B HMOX1 HS1BP3 HSD17B14 HSPB6 HSPB7 HTR2A HTRA3 ICAM1 ID1 ID2 ID3 IGFBP7 IL18R1 IL20RB IL33 IL33R IL7R INKA2 INMT IRAG1 IRS2 IRX3 ITGA2 ITGA8 ITGB2 JAG1 KBTBD8 KCNJ2 KCNQ5 KCNS3 KCTD12 KIAA1671 KIAA1755 KIF26B KIT KLF4 KLHDC7B KLHL13 KRT14 KRT16 KRT18 KRT34 LACC1 LAMA2 LAMC2 LBH LINGO2 LIPG LOXL1 LOXL3 LOXL4 LPCAT4 LPIN1 LRATD2 LRRC15 LRRC17 LRRC2 LRRC32 LRRN4CL LSAMP LSS LTBP1 LYPD6B MAFB MAOA MAP3K7CL MASP1 MCF2L MCTP2 MEDAG MEOX2 MFAP3L MFAP4 MGAM MGLL MGP MGST1 MICAL2 MKX MLPH MME MMP1 MMP3 MMP9 MOXD1 MTUS1 MX1 MXRA5 MYBL1 MYH10 MYH2 NCAM1 NCKAP5 NEFL NEFM NEK7 NES NFASC NHERF2 NID2 NMNAT2 NOTCH3 NPR3 NR1D1 NR2F1 NR3C2 NRP2 NRXN2 NTM NTN4 OAS2 OAS3 OLFML1 OLFML2A OPCML OSR2 P3H2 P4HA3 PADI2 PALM PAQR4 PARD6G PARM1 PAX3 PCDH1 PCDH10 PCDH7 PCGF5 PCOLCE2 PCYT1B PDE1A PDE5A PDGFC PDGFRL PEAR1 PGM5 PI16 PIEZO2 PKIA PKP2 PLA2G4A PLAT PLCB1 PLCB4 PLCL1 PLD5 PLEKHG4 PLPP2 PLPP4 PLPPR4 PLXDC2 PLXNA2 PNMA2 PODNL1 PODXL PORCN PPL PPME1 PPP1R14A PRELP PREX1 PRG4 PRSS23 PRUNE2 PSG4 PTCHD4 PTGDS PTGER3 PTGIS PTGS1 PTGS2 PTN PTPRD PTPRE PTX3 QPRT RARRES1 RASGRF2 RBP1 RDH10 RELN RGS2 RGS4 RHOJ RIPOR2 RPSA2 RRM2 RSPO3 RUNX3 S100A4 S1PR3 SAA1 SAMD11 SBSPON SCD SCN2A SCUBE3 SDC1 SECTM1 SELENBP1 SELENOP SEMA3D SEMA4B SERPINB2 SERPINB7 SERPING1 SERTAD4 SESN3 SEZ6L2 SFRP1 SFRP2 SFRP4 SGIP1 SH2D4A SH3RF2 SHISAL1 SHMT1 SIM1 SIX2 SLC12A6 SLC17A9 SLC24A3 SLC29A1 SLC6A6 SLC7A8 SLIT3 SMO SMURF2 SNED1 SNTB1 SOD2 SORBS2 SORCS2 SOX4 SPOCK1 SPON1 SPP1 SQSTM1 SRGN SSTR1 ST3GAL5 ST6GALNAC5 STC1 STK32B SULT1A1 SUSD2 SV2A SVEP1 SYT1 SYT15 TBC1D8 TBX15 TCF19 TCF7 TEK TENM2 TENM3 TENT5C TFAP2C TFPI2 TGFB2 TGFBR3 TGM2 THBS3 THNSL2 THSD4 TIMP3 TINAGL1 TLR4 TM4SF1 TMEM132A TMEM158 TMEM178B TNC TNFAIP3 TNFAIP6 TNFSF4 TNFSF9 TNS3 TNXB TOR4A TRIM14 TRMT9B TRPC4 TSPAN13 TSTD1 UACA ULBP1 ULBP2 UNC13A USP53 VAT1L VEPH1 VIT WASHC2A WNT2 WNT2B WNT5A XRRA1 ZFP36 ZFP36L2 ZMAT4 ZNF367 ZNF423 ZNF704 ZSCAN31

Column: 41388_2021_1719_MOESM14_ESM.xlsx-Pearson_0_6-Unnamed_2
Caption: with a log2FC > 2 in high- vs low-NRG1 CAFs (Fig. S5A and Table **S7**)  Table S7
Genes (60): AK5 AMDHD2 APCDD1L CADM1 CELF2 CGNL1 CHN1 COL10A1 CPXM2 CSPG4 CTSK DCHS1 DKK2 DSEL EMB ENPP1 ENPP2 EPHB1 FADS1 FAM180A FASN GAS6 GPNMB GPR37 GRIA1 HAS2 HLA-B HMOX1 HS1BP3 IL7R IRX3 ITGB2 KCNS3 LPIN1 LRRC15 LSS MKX MLPH MME MMP1 MYBL1 NES PDGFC PLCB4 PREX1 PTPRE RUNX3 SHISAL1 SHMT1 SLC7A8 SSTR1 ST6GALNAC5 STC1 TENM2 TFAP2C TMEM158 TNC TNS3 TRIM14 WNT5A

Column: 41388_2021_Article_1719.nxml--High-
Caption: We next wanted to elucidate if different expression of NRG**1**  Priorization list of driver genes in each group of CAFsGenePTGISERBB3CRLFH1TRHWNT2JAG1IL18PLCB1CD34F2RSGCGFZD4WNT2BABCA7JAK3HES1HIF1A
Genes (15): COL6A3 EFNB2 EPHB1 ETS1 GAS6 HAS2 ITGB2 NRG1 PDGFC POPDC1 S1PR1 TYRO3 WNT5A WNT7B WT1

Column: 41388_2021_Article_1719.nxml--Unnamed_3
Caption: We next wanted to elucidate if different expression of NRG**1**  Priorization list of driver genes in each group of CAFsGenePTGISERBB3CRLFH1TRHWNT2JAG1IL18PLCB1CD34F2RSGCGFZD4WNT2BABCA7JAK3HES1HIF1A
Genes (16): ABCA7 CD34 ERBB3 F2R FZD4 HES1 HIF1A IL18 JAG1 JAK3 PLCB1 PTGIS SGCG TRH WNT2 WNT2B

Column: 41388_2021_1719_MOESM10_ESM.xlsx-Table_S3-Unnamed_1
Caption: A list of 517 significant genes was defined, with NRG1 ranked among them (Table **S3**)  Table S3
Genes (49): ABCA8 ACAN ADGRF5 ADH1B ANK3 ANKRD1 BCHE CD36 CHRM2 CLEC3B COL11A1 COL4A1 COMP CRLF1 DHRS3 DSC3 DSG2 DSP GALNT15 GSTM1 HAS2 KRT18 MEDAG MEOX2 MMP1 MMP3 NRP2 NTN4 OPCML PALM PEAR1 PI16 PPL PPME1 PTGIS PTPRD RELN RGS4 SCN2A SCUBE3 SELENOP SERPINB2 SFRP1 SFRP4 SPON1 SPP1 TEK TM4SF1 TNXB

Column: 41388_2021_1719_MOESM10_ESM.xlsx-Table_S3-Unnamed_4
Caption: A list of 517 significant genes was defined, with NRG1 ranked among them (Table **S3**)  Table S3
Genes (49): ADGRD1 ADGRL4 ATF5 C3 CADM1 CD200 CDCP1 CMKLR1 COL4A2 CRABP2 CTSK CXCL12 DCLK1 EDIL3 EMILIN2 ENPP1 ENPP2 FBLN2 FMOD FRAS1 GALNT12 GPR37 GPX3 HAPLN1 IL33 IL7R JAG1 KIAA1671 KRT14 LAMC2 LOXL3 LRRC32 LRRN4CL LSAMP MASP1 MXRA5 NOTCH3 NPR3 PARM1 PCDH10 PLPP4 PLXDC2 PSG4 PTGDS SCD SERPING1 SVEP1 TINAGL1 WASHC2A

Column: 41388_2021_1719_MOESM10_ESM.xlsx-Table_S3-Unnamed_7
Caption: A list of 517 significant genes was defined, with NRG1 ranked among them (Table **S3**)  Table S3
Genes (47): ABCA9 ADAM33 AKR1B10 CCN5 COL10A1 CPA4 EBF1 EBF2 ELN FAM107B FGF5 FGL2 FLT1 GPRC5A GREM2 HECW2 ICAM1 IRS2 ITGA8 KIF26B KRT34 LRATD2 LRRC17 MAOA PADI2 PIEZO2 PLAT PLCB4 PTGER3 RASGRF2 RIPOR2 RSPO3 S100A4 SDC1 SESN3 SEZ6L2 SFRP2 SLC24A3 SLC7A8 SNTB1 SORCS2 SSTR1 STK32B TGFBR3 TSPAN13 UNC13A VIT

Column: 41388_2021_1719_MOESM10_ESM.xlsx-Table_S3-Unnamed_10
Caption: A list of 517 significant genes was defined, with NRG1 ranked among them (Table **S3**)  Table S3
Genes (49): ABI3BP ACVRL1 ADAMTS15 BST2 CACNB4 CCN2 CD9 CFH CKB COL14A1 CPXM2 CSRP2 CTHRC1 DAB1 DKK2 DPYSL4 EBF3 EPHA4 ERCC6 F3 FAM20A FHL1 FNDC1 HMOX1 INMT KLHL13 LYPD6B MGLL MME MYH2 NEFL NES OAS3 PGM5 PKP2 PLD5 PTGS1 PTX3 QPRT RDH10 SERTAD4 SLIT3 SRGN SYT15 TFPI2 TGFB2 TMEM132A WNT2 WNT5A

Column: 41388_2021_1719_MOESM10_ESM.xlsx-Table_S3-Unnamed_13
Caption: A list of 517 significant genes was defined, with NRG1 ranked among them (Table **S3**)  Table S3
Genes (47): C1QTNF3 CAV1 CDH2 CHN1 COL5A3 DIRAS2 EFEMP1 EPHB1 EPHB2 FADS1 FBN2 FBXO2 FTH1 GBP3 ID1 INKA2 KCNJ2 LBH LINGO2 LIPG LSS MGP MKX PDE1A PLCB1 PLCL1 PLPPR4 PORCN PRELP PRG4 RBP1 RPSA2 SAA1 SECTM1 SGIP1 SLC17A9 SLC29A1 SLC6A6 SNED1 SUSD2 TBX15 TCF7 TIMP3 TMEM158 TRMT9B VEPH1 ZNF704

Column: 41388_2021_1719_MOESM10_ESM.xlsx-Table_S3-Unnamed_16
Caption: A list of 517 significant genes was defined, with NRG1 ranked among them (Table **S3**)  Table S3
Genes (50): ABCC9 ACKR3 AK5 B3GALT2 CCNE2 CDH6 CGNL1 CLGN COL13A1 COL3A1 CYP3A7 DAPK1 DENND2A DEPP1 DRAM1 ENC1 FBLN1 FZD4 GALNT13 GALNT16 GALNT3 GAS6 HEPH HFE IL18R1 IL20RB ITGA2 ITGB2 KCNQ5 KCTD12 LTBP1 MTUS1 MYBL1 NCKAP5 NEK7 NHERF2 NMNAT2 PAX3 PDGFRL PLEKHG4 PLPP2 PODXL S1PR3 SAMD11 SORBS2 SOX4 SPOCK1 THBS3 TNC ULBP1

Column: 41388_2021_1719_MOESM10_ESM.xlsx-Table_S3-Unnamed_19
Caption: A list of 517 significant genes was defined, with NRG1 ranked among them (Table **S3**)  Table S3
Genes (49): AKR1B1 APOL1 CCND2 CELF2 CFHR1 CRISPLD1 CSPG4 CYGB DMD F2R FASN FGF10 FOS HAS1 HSD17B14 HSPB6 HSPB7 HTRA3 ID2 KIT KRT16 LOXL4 LRRC15 MAFB MGAM MLPH MOXD1 MX1 NR2F1 NRG1 NRXN2 OLFML1 PKIA PTN SELENBP1 SEMA4B SH3RF2 SIM1 SIX2 ST6GALNAC5 SYT1 TLR4 TNFSF4 TRIM14 UACA USP53 VAT1L WNT2B XRRA1

Column: 41388_2021_1719_MOESM10_ESM.xlsx-Table_S3-Unnamed_22
Caption: A list of 517 significant genes was defined, with NRG1 ranked among them (Table **S3**)  Table S3
Genes (48): ADAMTS7 AKAP12 AMDHD2 ANXA3 ASPA CACNA1A CELSR1 CLU CTSH DCHS1 DSEL DTL EML1 EPB41L3 ESM1 FGF9 FOXC2 FOXF1 GNPDA1 IRAG1 KBTBD8 KCNS3 KLF4 LACC1 LOXL1 LPIN1 MFAP4 MICAL2 MYH10 NCAM1 NFASC NID2 NR1D1 OAS2 OLFML2A OSR2 PCDH1 PCYT1B PODNL1 RARRES1 SERPINB7 SMURF2 SULT1A1 TENM2 THNSL2 THSD4 TMEM178B TOR4A

Column: 41388_2021_1719_MOESM10_ESM.xlsx-Table_S3-Unnamed_25
Caption: A list of 517 significant genes was defined, with NRG1 ranked among them (Table **S3**)  Table S3
Genes (47): AADAC ANOS1 APCDD1L APOL3 AR ARHGAP26 ARHGEF28 ARMC9 CLSPN DMKN ENG ERBB3 FAM111B FAM180A GAS7 GREM1 GRIA1 GRK5 ID3 IGFBP7 IRX3 KLHDC7B LAMA2 LRRC2 MCTP2 MFAP3L MMP9 NEFM P4HA3 PDE5A PLA2G4A PRSS23 PTCHD4 PTGS2 RGS2 SHISAL1 SLC12A6 TBC1D8 TCF19 TENT5C TGM2 TNFAIP6 TSTD1 ULBP2 ZFP36 ZNF423 ZSCAN31

Column: 41388_2021_1719_MOESM10_ESM.xlsx-Table_S3-Unnamed_28
Caption: A list of 517 significant genes was defined, with NRG1 ranked among them (Table **S3**)  Table S3
Genes (50): ABLIM1 ACTA2 ADAMTS1 ADAMTS5 CACNA1H CDC6 CDKN2B CHN2 EMB ESPNL FAIM2 FGF1 GPNMB GPRC5B GYPE HTR2A IL33R KIAA1755 LPCAT4 MCF2L MGST1 NR3C2 PAQR4 PARD6G PCDH7 PCGF5 PCOLCE2 PDGFC PLXNA2 PPP1R14A PREX1 PTPRE RHOJ RRM2 SBSPON SEMA3D SH2D4A SHMT1 SMO SOD2 SQSTM1 ST3GAL5 STC1 SV2A TENM3 TFAP2C TNFAIP3 TNS3 TRPC4 ZMAT4

Column: 41388_2021_1719_MOESM10_ESM.xlsx-Table_S3-Unnamed_31
Caption: A list of 517 significant genes was defined, with NRG1 ranked among them (Table **S3**)  Table S3
Genes (17): A4GALT ABLIM3 ALCAM ANPEP CYP1B1 GPAT2 HLA-B HS1BP3 MAP3K7CL NTM P3H2 PNMA2 PRUNE2 RUNX3 TNFSF9 ZFP36L2 ZNF367

Column: 41388_2021_1719_MOESM15_ESM.xlsx-Table_S8-Unnamed_4
Caption: and plotted using morpheus software (https://software.broadinstitute.org/morpheus/). List of antibodies used is provided in Table **S8**  Table S8
Genes (10): ACTA2 ACTB EGFR EPHB1 ERBB3 ERBB4 FAP HAS2 ITGB2 NRG1
